Paper: PMC5617499
Source: Rummagene, which extracts columns of genes from supplementary tables. Genes are given as human symbols even where the study used another organism, and not in the table's order.

Column: oncotarget-08-62217-s002.docx-0-Symbol
Caption: of which 28 genes were downregulated and 2 genes were upregulated (Figure 5A and **Supplementary Table 2**)
Genes (89): MGAT5, B2M, SET, CHD4, CCL7, EWSR1, TNFSF10, ITGB3, FXYD5, IL1B, NR4A3, SRC, SMAD2, FGFR4, CXCR2, DENR, KRAS, SSTR2, ETV4, TSHR, TIMP2, PLAUR, HGF, TGFB1, MMP3, RPLP0, MMP9, CD44, CST7, NME1, RB1, ITGA7, HRAS, APC, CXCL12, SMAD4, NME4, TIMP3, RORB, MDM2, MYCL, GAPDH, CDH1, MMP7, KISS1, FN1, CDH11, CDKN2A, CD82, FLT4, TIMP4, NF2, HPSE, PTEN, MTSS1, EPHB2, CTSL, VEGFA, MYC, MTA1, TRPM1, CTBP1, MMP13, IGF1, FAT1, MMP11, COL4A2, CXCR4, HTATIP2, BRMS1, TCF20, MET, GNRH1, SYK, HPRT1, CTSK, MCAM, MMP10, PNN, METAP2, MMP2, RPSA, CTNNA1, KISS1R, TP53, ACTB, CDH6, IL18, SERPINE1
